Paper: PMC9207270
Source: Rummagene, which extracts columns of genes from supplementary tables. Genes are given as human symbols even where the study used another organism, and not in the table's order.

Column: Table_1.xlsx-S5_Human_homologues-Gene_names_409; Table_1.xlsx-S5_Human_homologues-Unique_gene_names_299
Caption: inclusive of multiple immune organs, was generated using PacBio and Illumina technologies (details in **Supplementary Tables S1, S2**)  Click here for additional data file
Genes (293): A2M, A3GALT2, ACTA2, ACTB, ACTN1, ACTR3, ADAM12, ADAMTS13, ADGRE1, ADH5, AHSG, ALDOA, AMBP, AMPD3, ANGPTL1, ANGPTL2, AP1B1, AP1G1, APCS, APOA4, APOB, ARHGDIA, ARPC4, ASAH1, ASCC3, ATG4D, AXL, BCAM, BCOR, BLVRB, BST1, BTD, C1QA, C1QC, C1QTNF3, C1R, C1S, C2, C3, C4A, C4B, C5, C6, C7, C8A, C8B, C8G, C9, CA13, CADM1, CALM1, CAP1, CCDC9, CD163, CD300LG, CD44, CDH1, CDH11, CDH17, CDH2, CDH5, CEACAM1, CES1, CES2, CETP, CFB, CFI, CFL2, CFP, CHIA, CIRBP, CKM, CLEC3B, CLIC2, CLU, CNDP2, COL15A1, COL1A1, COL1A2, COL2A1, COL6A3, CORO1C, CP, CPB2, CPM, CPN1, CR2, CRB1, CST3, CSTB, CTHRC1, CTSF, CYCS, DPT, DSC1, EEF1A1, EFEMP1, EFEMP2, EIF5A, ENO3, ENPP2, EPHB1, ERAP1, F10, F11, F13A1, F2, F5, F7, F9, FAM13A, FAP, FBLN1, FBLN2, FBLN5, FCGBP, FGA, FGB, FGG, FGL1, FIS1, FLRT1, FN1, GAPDH, GAPDHS, GCC2, GGCT, GGH, GLB1, GP2, GPX2, GPX3, GRN, GSTM3, H1-0, H2AC21, H2AZ1, H2BC1, H2BC26, H3-3A, H3C15, H4C5, HABP2, HBZ, HGFAC, HMGB3, HPGD, HPX, HSPA8, HSPG2, IARS1, ICAM2, IGFBP4, IGLL5, INPPL1, ITGB1, ITGB7, ITIH2, ITIH3, JCHAIN, KLB, KLKB1, LAMA3, LAMB1, LAMC1, LCAT, LCN2, LCP1, LDHA, LDLR, LECT2, LOC102723407, LOX, LTF, LUM, MANSC1, MAP3K5, MASP1, MEP1A, MERTK, MINPP1, MMP2, MMRN2, MSN, MST1, MXRA8, MYH11, MYH7, MYH9, MYL1, MYL6, NCAM1, NCAM2, NEO1, NGFR, NID2, NPEPL1, NPTX2, NRP2, OGN, OIT3, OLFM4, OLFML1, OLFML3, OSCAR, OTOA, PAOX, PCDHGC5, PCSK5, PGK1, PGLYRP2, PIK3IP1, PKM, PLEC, PLEK, PLG, PLTP, PLXDC2, PMPCB, PODXL, PRDX1, PROC, PROS1, PRRG3, PRSS1, PTPA, PTPRG, PTPRS, PTX3, PZP, QPCT, QSOX1, RARS1, RBP4, RELN, ROBO1, ROBO2, RPA2, RUFY2, S100P, SCIN, SEC61A2, SELENOP, SELL, SELP, SEMA6D, SERPINA1, SERPINA10, SERPINC1, SERPIND1, SERPINE1, SERPINF1, SERPINF2, SERPING1, SHBG, SLC25A29, SOD1, SOD3, SPON2, SUSD2, SVEP1, TCN1, TCN2, TGFBI, TGM2, THBS1, THSD4, TIMP2, TIMP4, TKT, TNFRSF11B, TPI1, TPO, TRANK1, TRRAP, TTR, TUBA1B, TUBA1C, TUBB3, TUBB4B, UGP2, UNC5B, URB1, VCAM1, VCP, VPREB3, VTN, VWF, WFIKKN2, XDH, ZAN, ZNF618, ZNFX1

Column: Table_1.xlsx-S5_Human_homologues-Homologues_not_assigned_to_a_biological_process
Caption: inclusive of multiple immune organs, was generated using PacBio and Illumina technologies (details in **Supplementary Tables S1, S2**)  Click here for additional data file
Genes (9): CCDC9, FCGBP, MANSC1, OLFML1, PLXDC2, PRRG3, SHBG, TRANK1, ZNF618
